Paper: PMC9233372
Gene lists read by software from the paper's tables and supplementary files (Rummagene). Names were converted to human gene symbols, whatever the organism studied; row order is not kept.

Column: 11689_2022_9448_MOESM4_ESM.xlsx-S2_Candidate_Gene_PDVs-Unnamed_20
Caption: 1014 different protein coding ASD candidate genes included in the SFARI database. There were 61**2**  Additional file 4: Supplementary table 2
Genes (1115): AAGAB, ABAT, ABCA10, ABCA13, ABCA7, ABCB4, ABCB5, ACADL, ACE, ACOT12, ACOX3, ACSM1, ACSM2B, ACSM3, ACSM4, ACTN4, ADA, ADAM29, ADAMTS4, ADAMTSL1, ADAMTSL3, ADCY3, ADGB, ADGRA3, ADGRF3, ADH4, ADIRF, ADNP, ADORA2A, ADRB2, ADSL, AGAP2, AGAP5, AGMO, AGO2, AGO4, AGTPBP1, AHCYL2, AHI1, AHNAK, AIFM3, AIRE, AKAP9, AKNAD1, AKR1C2, AKR1C4, ALDH3A1, ALDH5A1, AMPD1, ANK2, ANK3, ANKRD11, ANKRD17, ANKRD34B, ANKS1B, ANLN, ANXA1, AP1M2, AP1S2, APBA2, APBB1, APOBEC3H, APOC4, APOL5, AR, ARAP1, ARFIP2, ARHGAP32, ARHGAP33, ARHGAP42, ARHGAP5, ARHGAP8, ARHGEF10, ARID1B, ARNT2, ARPIN, ART4, ART5, ASAP2, ASIC2, ASMT, ASPA, ASPM, ASTN2, ATAD2B, ATAD3B, ATP10A, ATP1A1, ATP1A3, ATP6V0A2, ATXN3, AUNIP, AUTS2, AVPR1A, BANF2, BBS2, BBS4, BCAS1, BCL11A, BCL2L12, BHMT2, BICRA, BIRC6, BLM, BLVRB, BORA, BPTF, BRCA2, BRD4, BRINP3, BST1, BTAF1, BTRC, C12orf57, C15orf62, C2, CA12, CA6, CACNA1B, CACNA1C, CACNA1E, CACNA1H, CACNA1I, CACNB1, CACNB2, CACTIN, CAMK2A, CAMK2B, CAPN1, CAPN12, CAPN8, CAPRIN1, CARD11, CC2D1A, CCDC102B, CCDC28A, CCDC40, CCDC57, CCDC88C, CCDC89, CCDC91, CCKAR, CCNK, CCS, CCSER1, CCT4, CD163L1, CD1D, CD276, CD33, CD38, CDH10, CDH13, CDH19, CDH22, CDH8, CDK8, CDK9, CDON, CEACAM21, CELF4, CEP135, CEP290, CEP41, CFAP46, CFAP53, CGA, CGNL1, CHAMP1, CHD1, CHD2, CHD7, CHD8, CHFR, CHMP1A, CHRNA4, CHRNA7, CHRNB3, CHRNE, CIB2, CIC, CIMAP1C, CIMAP1D, CIRBP, CLCN4, CLIP2, CLPTM1, CLTCL1, CLUL1, CMPK2, CNGB3, CNKSR2, CNOT1, CNOT3, CNTN4, CNTN5, CNTN6, CNTNAP2, CNTNAP3, CNTNAP4, COA7, COL20A1, COL28A1, COL6A1, CPSF2, CPSF4, CPZ, CREB3, CRISP1, CROCC, CSDE1, CSE1L, CSHL1, CSMD1, CSPG4, CST4, CSTB, CTCF, CTDSP1, CTNNA3, CTNND2, CTTNBP2, CUL3, CUL7, CUX1, CXCL16, CYLC2, CYP11B1, CYP26A1, CYP27A1, CYP4F2, DAGLA, DAPP1, DBT, DCUN1D3, DDC, DDHD2, DDX11, DDX3X, DDX53, DEAF1, DEFB125, DEPDC5, DHCR7, DHDDS, DIP2A, DIP2C, DISC1, DIXDC1, DLG2, DLGAP3, DLX2, DLX3, DLX6, DMD, DMGDH, DMPK, DMWD, DNAH10, DNAH17, DNAH3, DNAH8, DNAH9, DNAJB1, DNHD1, DNMT3A, DOCK1, DOCK4, DOCK5, DOCK8, DOCK9, DOLK, DPP10, DPP4, DPP6, DSCAM, DST, DUSP16, DYDC1, DYDC2, DYNC1H1, DYRK1A, DYRK1B, EFCAB13, EFNA5, EFR3A, EHMT1, EIF3G, EIF5A, EIF5B, ELAVL2, ELAVL3, ELOVL2, ELP2, ELP4, EML2, EN2, ENC1, ENO3, ENTHD1, EP400, EPHB6, ERBIN, ERG, ERI2, ERICH1, ERMN, ERMP1, ERN1, ERP27, ESPNL, ESR2, ESRRB, ESYT2, ETFB, EXD2, EXOC6B, F10, FABP4, FADS3, FAM124A, FAM170A, FAM20A, FAN1, FAT1, FBRS, FBRSL1, FBXO11, FBXO25, FBXO40, FBXO42, FCHSD1, FCHSD2, FCRL3, FCRL6, FFAR2, FFAR4, FGA, FIGNL1, FITM2, FLT1, FMNL1, FOXP1, FPGS, FRG1, FRK, FSTL5, FTL, FTSJ3, FXN, GAA, GABBR2, GALC, GALNT10, GALNT14, GALNT2, GALNT8, GALNTL5, GALT, GATM, GCNT1, GCSH, GDA, GDAP1L1, GEN1, GFAP, GIGYF1, GIGYF2, GIMAP8, GJB2, GLI4, GLO1, GNAS, GOLPH3L, GP1BA, GPC6, GPD2, GPR139, GPR141, GPR37, GPR65, GPRIN3, GRIA1, GRID1, GRID2, GRID2IP, GRIK2, GRIN2B, GRIP1, GZMM, H2BC11, HAVCR1, HDAC7, HDAC8, HDGFL1, HDLBP, HEBP1, HECTD4, HERC2, HERPUD1, HIF3A, HIPK1, HLA-A, HLA-B, HLA-DPB1, HLA-DRB1, HLA-G, HMBOX1, HMCN2, HMGN1, HMSD, HNF4G, HNRNPD, HNRNPM, HNRNPR, HOXA1, HPSE, HRAS, HS3ST5, HSPA12B, HTR1D, HTR3A, HTR4, HUWE1, HYDIN, IFIT1, IFIT1B, IL15RA, IL17RA, IL1R2, IL1RAPL1, IL22RA2, IL7, ILKAP, INPP1, INPP5K, INSL6, INTS1, INTS6, IP6K3, IPO5, IQCH, IRF2BPL, IRF3, IRX3, ITGA11, ITGA7, ITGB3, ITGB7, ITPR1, ITPR3, ITSN1, JAKMIP2, JARID2, JUP, KANK1, KANSL1, KANSL1L, KAT6A, KAT6B, KATNAL2, KCND2, KCNG3, KCNH6, KCNJ12, KCNJ15, KCNK7, KCNS3, KDM3B, KDM4C, KDM6B, KHDRBS2, KIAA1586, KIF13B, KIF14, KIF17, KIF1A, KIF24, KIF26A, KIF6, KIRREL2, KIRREL3, KIZ, KLC4, KLRG2, KMT2A, KMT2C, KMT2E, KMT5B, KRABD2, KRR1, KRT26, KRT79, KRTAP10-10, KRTAP12-2, KRTAP9-2, KRTAP9-8, L1TD1, LAMA1, LAMB1, LAS1L, LCTL, LDLR, LILRA1, LILRA2, LILRB1, LILRB2, LMX1B, LRBA, LRFN2, LRFN5, LRG1, LRP1, LRP2, LRRC1, LRRC37B, LRRC4, LUZP1, LYNX1, LZTR1, MACROD2, MAN1A1, MAN2A1, MAP1A, MAPK3, MAPT, MBD5, MBD6, MBOAT7, MCEMP1, MCM4, MCM6, MCPH1, MDGA2, MDH2, MED13, MED13L, MEF2C, MEGF10, MEGF11, METTL17, METTL26, MFRP, MIB1, MIIP, MINK1, MLANA, MMP2, MMRN2, MNT, MORF4L1, MORN1, MR1, MRGPRD, MRGPRE, MRPL15, MRPL2, MRPL33, MRPL39, MRTFB, MSANTD2, MSR1, MSRA, MSX2, MTERF2, MTOR, MTSS1, MUC12, MUC2, MXD4, MYBL2, MYH10, MYH13, MYH4, MYH9, MYLK, MYO16, MYO1E, MYO5A, MYO5C, MYO9B, MYOF, MYT1L, N4BP2, NACC1, NAT14, NAT9, NAV2, NBEA, NCAPG, NCAPH2, NCKAP1, NCKAP5, NCOR1, NDUFA5, NDUFS2, NEGR1, NEO1, NF1, NF2, NFE2L3, NFIB, NHERF1, NHLRC3, NINL, NIPA2, NIPBL, NLGN1, NLGN3, NLGN4X, NLGN4Y, NLRP2, NOL11, NOSIP, NOVA2, NPAS2, NR1D1, NR3C2, NRCAM, NRP2, NRXN1, NSD1, NSD2, NTNG2, NTRK1, NUAK1, NUCB2, NUDCD2, NUDT21, NUP133, NUP155, NUP205, NXF1, NXPH1, OAZ1, OFD1, OGFOD1, OPA3, OR10G9, OR1C1, OR1N1, OR2T10, OR51M1, OR51T1, OR52B6, OR52M1, OR5M1, OR6C68, OR6C76, OR6T1, OXGR1, P2RX5, P2RX7, P4HA2, PACS2, PAFAH1B2, PAH, PAPOLG, PARD3B, PAX5, PAX6, PCCA, PCDH10, PCDH11X, PCDH15, PCDHA1, PCDHA10, PCDHA12, PCDHA13, PCDHA2, PCDHA3, PCDHA4, PCDHA5, PCDHA7, PCDHA8, PCDHA9, PCDHAC1, PCM1, PCMTD1, PCTP, PDCD1, PDCD1LG2, PDE1C, PDGFRA, PDHA2, PDK2, PDZD2, PEBP4, PEMT, PER1, PER2, PEX7, PFKL, PFKM, PGM2, PHB1, PHF12, PHF2, PHF21A, PHF8, PHRF1, PI4KB, PICALM, PIGT, PIK3C2A, PIK3CG, PIK3R2, PILRA, PILRB, PIP5K1A, PITX1, PIWIL3, PKD1L1, PKD2L1, PLAUR, PLCB1, PLCD4, PLCE1, PLCZ1, PLD2, PLIN3, PLXNA2, PLXNA4, PLXNC1, PNPLA7, POFUT2, POLA2, POLE4, POLR3A, POLR3G, POMT1, PON1, POT1, PPA2, PPFIA1, PPM1D, PPM1F, PPP1R12C, PPP1R9B, PPP2R1B, PPP2R5D, PPP5C, PRKCA, PRKD1, PRKDC, PRKN, PRMT1, PRODH, PROSER1, PRPF39, PRR12, PRR5L, PRRG2, PRUNE2, PSD3, PSMC5, PSMD12, PTEN, PTGS2, PTK7, PTPRB, PXDN, PXN, PYDC1, RAB11FIP5, RAB15, RAB2A, RAD1, RAD21L1, RAD51C, RAI1, RALGAPB, RANBP17, RAPGEF3, RARS2, RASGEF1B, RASL10A, RBFOX1, RBKS, RBL2, RBM19, RBM27, RBM4B, RBPJL, REEP3, RELN, REV1, RFX6, RFX7, RGS18, RIC1, RIMS1, RIOK2, RNF135, RNF216, RNF34, RNF38, RNFT1, RNPEP, RORA, RPAIN, RPE, RPS6KA2, RPS6KA3, RPS6KB1, RPUSD4, RRAS, RRBP1, RTTN, SAAL1, SAE1, SALL4, SAMD11, SASH1, SAXO4, SBF1, SCAF1, SCAF4, SCFD2, SCN1A, SCN2A, SCN4A, SCN8A, SCN9A, SDC2, SEL1L, SEMA5A, SEMG1, SEMG2, SERPINB10, SERPINB12, SERPINB13, SERPINB4, SERPINB5, SERPINE1, SERTAD1, SERTAD4, SET, SETBP1, SETD1B, SETDB2, SEZ6L2, SF3B1, SFXN4, SGK2, SGSH, SGSM3, SH2D7, SH3GL3, SH3GLB1, SH3RF3, SH3TC1, SHANK2, SHANK3, SIGLEC11, SIGLEC6, SIK1, SIN3B, SIPA1L1, SIRAL1, SKAP1, SLC12A5, SLC16A9, SLC1A1, SLC22A10, SLC22A23, SLC22A9, SLC24A2, SLC25A12, SLC25A27, SLC25A39, SLC25A48, SLC25A52, SLC29A4, SLC35A1, SLC35B3, SLC38A10, SLC4A10, SLC6A13, SLC6A4, SLC7A4, SLC7A7, SLCO1B1, SLCO1B3, SLITRK5, SLPI, SMAD4, SMAP1, SMARCA2, SMARCA4, SMARCC2, SMARCD2, SMC3, SMG6, SMURF1, SNAPC1, SNCG, SNTG2, SNX14, SNX19, SNX25, SNX9, SON, SORBS1, SPARCL1, SPAST, SPATA22, SPDYE3, SPEN, SPINK13, SPP2, SPTB, SPTBN1, SRCAP, SRPRA, SRRM3, SSC5D, SSPN, ST7, ST8SIA2, STEAP1B, STOML3, STRA8, STX1A, STXBP5, STYK1, SUN3, SYCE1, SYNE1, SYNGAP1, SYP, SYT15, SYT17, SYT6, TAF1C, TAF6, TAGAP, TANC2, TAOK1, TBC1D1, TBC1D26, TBC1D31, TBCK, TBR1, TCEA1, TCF20, TCF4, TCF7L2, TDO2, TECTA, TEK, TELO2, TERB2, TERF2, TESC, TET2, TEX14, TFB2M, THAP8, THRA, THYN1, TIMM22, TKTL2, TLK2, TM4SF20, TM9SF4, TMCC2, TMEFF2, TMEM126A, TMEM126B, TMEM134, TMEM169, TMEM183A, TMEM253, TMEM39B, TMEM65, TNRC6B, TNS2, TNS3, TOP1MT, TOP3B, TPH1, TPO, TPPP, TRAPPC2L, TRAPPC9, TRIM32, TRIM37, TRIM44, TRIM45, TRIM55, TRIM61, TRIO, TRIP11, TRIP12, TRPC6, TRPM1, TRRAP, TSC2, TSLIG3C, TSPAN1, TSPAN11, TSPAN17, TSPAN4, TSPOAP1, TTC16, TTC28, TTF2, TTI2, TTN, TUBD1, U2AF2, U2SURP, UBE3C, UBN2, UBR1, UBR5, UBXN2A, UFSP2, UIMC1, ULK2, UNC13A, UNC50, UNC5D, UNC79, UNC80, UPP1, USH1C, USH2A, USP15, USP28, USP45, USP9X, USP9Y, UTP6, VAMP2, VARS2, VASH1, VCL, VDR, VEZF1, VIL1, VPS13B, VPS26B, VPS33B, VPS72, VRK3, VSIG4, VTCN1, VWA7, VWDE, VWF, WAC, WDFY3, WDFY4, WDR17, WDR62, WDR72, WDR87, WDR91, WIPI1, WRNIP1, WWOX, XIRP2, XRCC6, YIPF1, YTHDC2, YY1AP1, ZBED8L, ZBTB16, ZFAND5, ZFYVE26, ZGRF1, ZMPSTE24, ZMYM2, ZMYND11, ZMYND15, ZNF18, ZNF292, ZNF335, ZNF383, ZNF385B, ZNF407, ZNF420, ZNF429, ZNF432, ZNF462, ZNF473, ZNF483, ZNF517, ZNF528, ZNF547, ZNF548, ZNF559, ZNF568, ZNF579, ZNF581, ZNF585A, ZNF585B, ZNF626, ZNF648, ZNF664, ZNF687, ZNF689, ZNF705G, ZNF707, ZNF713, ZNF74, ZNF774, ZNF804A, ZNF816, ZNF837, ZNF843, ZNF844, ZWILCH

Column: 11689_2022_9448_MOESM4_ESM.xlsx-S2_Candidate_Gene_PDVs-Unnamed_21
Caption: 1014 different protein coding ASD candidate genes included in the SFARI database. There were 61**2**  Additional file 4: Supplementary table 2
Genes (1116): AAGAB, ABAT, ABCA10, ABCA13, ABCA7, ABCB4, ABCB5, ACADL, ACE, ACOT12, ACOX3, ACSM1, ACSM2B, ACSM3, ACSM4, ACTN4, ADA, ADAM29, ADAMTS4, ADAMTSL1, ADAMTSL3, ADCY3, ADGB, ADGRA3, ADGRF3, ADH4, ADIRF, ADNP, ADORA2A, ADRB2, ADSL, AGAP2, AGAP5, AGMO, AGO2, AGO4, AGTPBP1, AHCYL2, AHI1, AHNAK, AIFM3, AIRE, AKAP9, AKNAD1, AKR1C2, AKR1C4, ALDH3A1, ALDH5A1, AMPD1, ANK2, ANK3, ANKRD11, ANKRD17, ANKRD34B, ANKS1B, ANLN, ANXA1, AP1M2, AP1S2, APBA2, APBB1, APOBEC3H, APOC4, APOL5, AR, ARAP1, ARFIP2, ARHGAP32, ARHGAP33, ARHGAP42, ARHGAP5, ARHGAP8, ARHGEF10, ARID1B, ARNT2, ARPIN, ART4, ART5, ASAP2, ASIC2, ASMT, ASPA, ASPM, ASTN2, ATAD2B, ATAD3B, ATP10A, ATP1A1, ATP1A3, ATP6V0A2, ATXN3, AUNIP, AUTS2, AVPR1A, BANF2, BBS2, BBS4, BCAS1, BCL11A, BCL2L12, BHMT2, BICRA, BIRC6, BLM, BLVRB, BORA, BPTF, BRCA2, BRD4, BRINP3, BST1, BTAF1, BTRC, C12orf57, C15orf62, C2, CA12, CA6, CACNA1B, CACNA1C, CACNA1E, CACNA1H, CACNA1I, CACNB1, CACNB2, CACTIN, CAMK2A, CAMK2B, CAPN1, CAPN12, CAPN8, CAPRIN1, CARD11, CC2D1A, CCDC102B, CCDC28A, CCDC40, CCDC57, CCDC88C, CCDC89, CCDC91, CCKAR, CCNK, CCS, CCSER1, CCT4, CD163L1, CD1D, CD276, CD33, CD38, CDH10, CDH13, CDH19, CDH22, CDH8, CDK8, CDK9, CDON, CEACAM21, CELF4, CEP135, CEP290, CEP41, CFAP46, CFAP53, CGA, CGNL1, CHAMP1, CHD1, CHD2, CHD7, CHD8, CHFR, CHMP1A, CHRNA4, CHRNA7, CHRNB3, CHRNE, CIB2, CIC, CIMAP1C, CIMAP1D, CIRBP, CLCN4, CLIP2, CLPTM1, CLTCL1, CLUL1, CMPK2, CNGB3, CNKSR2, CNOT1, CNOT3, CNTN4, CNTN5, CNTN6, CNTNAP2, CNTNAP3, CNTNAP4, COA7, COL20A1, COL28A1, COL6A1, CPSF2, CPSF4, CPZ, CREB3, CRISP1, CROCC, CSDE1, CSE1L, CSHL1, CSMD1, CSPG4, CST4, CSTB, CTCF, CTDSP1, CTNNA3, CTNND2, CTTNBP2, CUL3, CUL7, CUX1, CXCL16, CYLC2, CYP11B1, CYP26A1, CYP27A1, CYP4F2, DAGLA, DAPP1, DBT, DCUN1D3, DDC, DDHD2, DDX11, DDX3X, DDX53, DEAF1, DEFB125, DEPDC5, DHCR7, DHDDS, DIP2A, DIP2C, DISC1, DIXDC1, DLG2, DLGAP3, DLX2, DLX3, DLX6, DMD, DMGDH, DMPK, DMWD, DNAH10, DNAH17, DNAH3, DNAH8, DNAH9, DNAJB1, DNHD1, DNMT3A, DOCK1, DOCK4, DOCK5, DOCK8, DOCK9, DOLK, DPP10, DPP4, DPP6, DSCAM, DST, DUSP16, DYDC1, DYDC2, DYNC1H1, DYRK1A, DYRK1B, EFCAB13, EFNA5, EFR3A, EHMT1, EIF3G, EIF5A, EIF5B, ELAVL2, ELAVL3, ELOVL2, ELP2, ELP4, EML2, EN2, ENC1, ENO3, ENTHD1, EP400, EPHB6, ERBIN, ERG, ERI2, ERICH1, ERMN, ERMP1, ERN1, ERP27, ESPNL, ESR2, ESRRB, ESYT2, ETFB, EXD2, EXOC6B, F10, FABP4, FADS3, FAM124A, FAM170A, FAM20A, FAN1, FAT1, FBRS, FBRSL1, FBXO11, FBXO25, FBXO40, FBXO42, FCHSD1, FCHSD2, FCRL3, FCRL6, FFAR2, FFAR4, FGA, FIGNL1, FITM2, FLT1, FMNL1, FOXP1, FPGS, FRG1, FRK, FSTL5, FTL, FTSJ3, FXN, GAA, GABBR2, GALC, GALNT10, GALNT14, GALNT2, GALNT8, GALNTL5, GALT, GATM, GCNT1, GCSH, GDA, GDAP1L1, GEN1, GFAP, GIGYF1, GIGYF2, GIMAP8, GJB2, GLI4, GLO1, GNAS, GOLPH3L, GP1BA, GPC6, GPD2, GPR139, GPR141, GPR37, GPR65, GPRIN3, GRIA1, GRID1, GRID2, GRID2IP, GRIK2, GRIN2B, GRIP1, GSTT2B, GZMM, H2BC11, HAVCR1, HDAC7, HDAC8, HDGFL1, HDLBP, HEBP1, HECTD4, HERC2, HERPUD1, HIF3A, HIPK1, HLA-A, HLA-B, HLA-DPB1, HLA-DRB1, HLA-G, HMBOX1, HMCN2, HMGN1, HMSD, HNF4G, HNRNPD, HNRNPM, HNRNPR, HOXA1, HPSE, HRAS, HS3ST5, HSPA12B, HTR1D, HTR3A, HTR4, HUWE1, HYDIN, IFIT1, IFIT1B, IL15RA, IL17RA, IL1R2, IL1RAPL1, IL22RA2, IL7, ILKAP, INPP1, INPP5K, INSL6, INTS1, INTS6, IP6K3, IPO5, IQCH, IRF2BPL, IRF3, IRX3, ITGA11, ITGA7, ITGB3, ITGB7, ITPR1, ITPR3, ITSN1, JAKMIP2, JARID2, JUP, KANK1, KANSL1, KANSL1L, KAT6A, KAT6B, KATNAL2, KCND2, KCNG3, KCNH6, KCNJ12, KCNJ15, KCNK7, KCNS3, KDM3B, KDM4C, KDM6B, KHDRBS2, KIAA1586, KIF13B, KIF14, KIF17, KIF1A, KIF24, KIF26A, KIF6, KIRREL2, KIRREL3, KIZ, KLC4, KLRG2, KMT2A, KMT2C, KMT2E, KMT5B, KRABD2, KRR1, KRT26, KRT79, KRTAP10-10, KRTAP12-2, KRTAP9-2, KRTAP9-8, L1TD1, LAMA1, LAMB1, LAS1L, LCTL, LDLR, LILRA1, LILRA2, LILRB1, LILRB2, LMX1B, LRBA, LRFN2, LRFN5, LRG1, LRP1, LRP2, LRRC1, LRRC37B, LRRC4, LUZP1, LYNX1, LZTR1, MACROD2, MAN1A1, MAN2A1, MAP1A, MAPK3, MAPT, MBD5, MBD6, MBOAT7, MCEMP1, MCM4, MCM6, MCPH1, MDGA2, MDH2, MED13, MED13L, MEF2C, MEGF10, MEGF11, METTL17, METTL26, MFRP, MIB1, MIIP, MINK1, MLANA, MMP2, MMRN2, MNT, MORF4L1, MORN1, MR1, MRGPRD, MRGPRE, MRPL15, MRPL2, MRPL33, MRPL39, MRTFB, MSANTD2, MSR1, MSRA, MSX2, MTERF2, MTOR, MTSS1, MUC12, MUC2, MXD4, MYBL2, MYH10, MYH13, MYH4, MYH9, MYLK, MYO16, MYO1E, MYO5A, MYO5C, MYO9B, MYOF, MYT1L, N4BP2, NACC1, NAT14, NAT9, NAV2, NBEA, NCAPG, NCAPH2, NCKAP1, NCKAP5, NCOR1, NDUFA5, NDUFS2, NEGR1, NEO1, NF1, NF2, NFE2L3, NFIB, NHERF1, NHLRC3, NINL, NIPA2, NIPBL, NLGN1, NLGN3, NLGN4X, NLGN4Y, NLRP2, NOL11, NOSIP, NOVA2, NPAS2, NR1D1, NR3C2, NRCAM, NRP2, NRXN1, NSD1, NSD2, NTNG2, NTRK1, NUAK1, NUCB2, NUDCD2, NUDT21, NUP133, NUP155, NUP205, NXF1, NXPH1, OAZ1, OFD1, OGFOD1, OPA3, OR10G9, OR1C1, OR1N1, OR2T10, OR51M1, OR51T1, OR52B6, OR52M1, OR5M1, OR6C68, OR6C76, OR6T1, OXGR1, P2RX5, P2RX7, P4HA2, PACS2, PAFAH1B2, PAH, PAPOLG, PARD3B, PAX5, PAX6, PCCA, PCDH10, PCDH11X, PCDH15, PCDHA1, PCDHA10, PCDHA12, PCDHA13, PCDHA2, PCDHA3, PCDHA4, PCDHA5, PCDHA7, PCDHA8, PCDHA9, PCDHAC1, PCM1, PCMTD1, PCTP, PDCD1, PDCD1LG2, PDE1C, PDGFRA, PDHA2, PDK2, PDZD2, PEBP4, PEMT, PER1, PER2, PEX7, PFKL, PFKM, PGM2, PHB1, PHF12, PHF2, PHF21A, PHF8, PHRF1, PI4KB, PICALM, PIGT, PIK3C2A, PIK3CG, PIK3R2, PILRA, PILRB, PIP5K1A, PITX1, PIWIL3, PKD1L1, PKD2L1, PLAUR, PLCB1, PLCD4, PLCE1, PLCZ1, PLD2, PLIN3, PLXNA2, PLXNA4, PLXNC1, PNPLA7, POFUT2, POLA2, POLE4, POLR3A, POLR3G, POMT1, PON1, POT1, PPA2, PPFIA1, PPM1D, PPM1F, PPP1R12C, PPP1R9B, PPP2R1B, PPP2R5D, PPP5C, PRKCA, PRKD1, PRKDC, PRKN, PRMT1, PRODH, PROSER1, PRPF39, PRR12, PRR5L, PRRG2, PRUNE2, PSD3, PSMC5, PSMD12, PTEN, PTGS2, PTK7, PTPRB, PXDN, PXN, PYDC1, RAB11FIP5, RAB15, RAB2A, RAD1, RAD21L1, RAD51C, RAI1, RALGAPB, RANBP17, RAPGEF3, RARS2, RASGEF1B, RASL10A, RBFOX1, RBKS, RBL2, RBM19, RBM27, RBM4B, RBPJL, REEP3, RELN, REV1, RFX6, RFX7, RGS18, RIC1, RIMS1, RIOK2, RNF135, RNF216, RNF34, RNF38, RNFT1, RNPEP, RORA, RPAIN, RPE, RPS6KA2, RPS6KA3, RPS6KB1, RPUSD4, RRAS, RRBP1, RTTN, SAAL1, SAE1, SALL4, SAMD11, SASH1, SAXO4, SBF1, SCAF1, SCAF4, SCFD2, SCN1A, SCN2A, SCN4A, SCN8A, SCN9A, SDC2, SEL1L, SEMA5A, SEMG1, SEMG2, SERPINB10, SERPINB12, SERPINB13, SERPINB4, SERPINB5, SERPINE1, SERTAD1, SERTAD4, SET, SETBP1, SETD1B, SETDB2, SEZ6L2, SF3B1, SFXN4, SGK2, SGSH, SGSM3, SH2D7, SH3GL3, SH3GLB1, SH3RF3, SH3TC1, SHANK2, SHANK3, SIGLEC11, SIGLEC6, SIK1, SIN3B, SIPA1L1, SIRAL1, SKAP1, SLC12A5, SLC16A9, SLC1A1, SLC22A10, SLC22A23, SLC22A9, SLC24A2, SLC25A12, SLC25A27, SLC25A39, SLC25A48, SLC25A52, SLC29A4, SLC35A1, SLC35B3, SLC38A10, SLC4A10, SLC6A13, SLC6A4, SLC7A4, SLC7A7, SLCO1B1, SLCO1B3, SLITRK5, SLPI, SMAD4, SMAP1, SMARCA2, SMARCA4, SMARCC2, SMARCD2, SMC3, SMG6, SMURF1, SNAPC1, SNCG, SNTG2, SNX14, SNX19, SNX25, SNX9, SON, SORBS1, SPARCL1, SPAST, SPATA22, SPDYE3, SPEN, SPINK13, SPP2, SPTB, SPTBN1, SRCAP, SRPRA, SRRM3, SSC5D, SSPN, ST7, ST8SIA2, STEAP1B, STOML3, STRA8, STX1A, STXBP5, STYK1, SUN3, SYCE1, SYNE1, SYNGAP1, SYP, SYT15, SYT17, SYT6, TAF1C, TAF6, TAGAP, TANC2, TAOK1, TBC1D1, TBC1D26, TBC1D31, TBCK, TBR1, TCEA1, TCF20, TCF4, TCF7L2, TDO2, TECTA, TEK, TELO2, TERB2, TERF2, TESC, TET2, TEX14, TFB2M, THAP8, THRA, THYN1, TIMM22, TKTL2, TLK2, TM4SF20, TM9SF4, TMCC2, TMEFF2, TMEM126A, TMEM126B, TMEM134, TMEM169, TMEM183A, TMEM253, TMEM39B, TMEM65, TNRC6B, TNS2, TNS3, TOP1MT, TOP3B, TPH1, TPO, TPPP, TRAPPC2L, TRAPPC9, TRIM32, TRIM37, TRIM44, TRIM45, TRIM55, TRIM61, TRIO, TRIP11, TRIP12, TRPC6, TRPM1, TRRAP, TSC2, TSLIG3C, TSPAN1, TSPAN11, TSPAN17, TSPAN4, TSPOAP1, TTC16, TTC28, TTF2, TTI2, TTN, TUBD1, U2AF2, U2SURP, UBE3C, UBN2, UBR1, UBR5, UBXN2A, UFSP2, UIMC1, ULK2, UNC13A, UNC50, UNC5D, UNC79, UNC80, UPP1, USH1C, USH2A, USP15, USP28, USP45, USP9X, USP9Y, UTP6, VAMP2, VARS2, VASH1, VCL, VDR, VEZF1, VIL1, VPS13B, VPS26B, VPS33B, VPS72, VRK3, VSIG4, VTCN1, VWA7, VWDE, VWF, WAC, WDFY3, WDFY4, WDR17, WDR62, WDR72, WDR87, WDR91, WIPI1, WRNIP1, WWOX, XIRP2, XRCC6, YIPF1, YTHDC2, YY1AP1, ZBED8L, ZBTB16, ZFAND5, ZFYVE26, ZGRF1, ZMPSTE24, ZMYM2, ZMYND11, ZMYND15, ZNF18, ZNF292, ZNF335, ZNF383, ZNF385B, ZNF407, ZNF420, ZNF429, ZNF432, ZNF462, ZNF473, ZNF483, ZNF517, ZNF528, ZNF547, ZNF548, ZNF559, ZNF568, ZNF579, ZNF581, ZNF585A, ZNF585B, ZNF626, ZNF648, ZNF664, ZNF687, ZNF689, ZNF705G, ZNF707, ZNF713, ZNF74, ZNF774, ZNF804A, ZNF816, ZNF837, ZNF843, ZNF844, ZWILCH
